Paper: PMC9776557
Gene lists read by software from the paper's tables and supplementary files (Rummagene). Names were converted to human gene symbols, whatever the organism studied; row order is not kept.

Column: cancers-14-06218.pdf-1-Antibody
Genes (9): CD44, DDX27, FBXW7, GAPDH, NANOG, POU5F1, PROM1, SOX2, TRIM24
